Gene lists read by software from the paper's tables and supplementary files (Rummagene). Names were converted to human gene symbols, whatever the organism studied; row order is not kept.

Genes (61): SLC16A8 RHAG PIGA CHEK2 KCNN4 ACAD9 MVK TCIRG1 RPS14 RB1 SLC19A1 SLC25A13 CFI IRAK1 GAA CALR STAT4 NDUFS4 RHCE TP53 USB1 SLC4A1 MPL HLA-DRB1 HBB FLI1 GFM1 LDHD LYST LDHA PNPLA2 PIEZO1 PLEC SUCLG1 CFH OCRL SLC16A7 CD46 LDHC KY VPS13A LDHAL6A RHD SLC16A1 MRPL3 PLA2G6 JAK2 CPT2 SLC16A3 EMB TET2 SLC7A7 PITRM1 SLC5A12 LDHB SLC5A8 SPP1 LDHAL6B NDUFB10 LIPA MYC
Column: mmc3.xlsx-Sheet1-Lactate_metabolism-related_genes_LMRGs
Caption: Supplementary data 3

Genes (62): COQ9 GFM2 FOXRED1 DGUOK CYC1 KARS1 AARS2 COX10 CA5A HIBCH DARS2 COX15 LIAS FDX2 MDH2 FBXL4 HSD17B10 HTRA2 AIFM1 ATPAF2 DLD C1QBP ISCA1 BCS1L ISCU DNAJC19 LIPT2 FARS2 COQ8A CHCHD10 GTPBP3 CYP27A1 ATAD3A COX4I1 COX6A2 COX14 DNM1L COX8A HMGCL EARS2 CLPB COX5A AGK ACAT1 LRPPRC COQ2 ACAT2 HPDL COX20 MECP2 ADAMTS13 LYRM7 LIPT1 FASTKD2 ECHS1 GOT2 COQ4 GYS2 COX6B1 CARS2 LONP1 HS6ST2
Column: mmc3.xlsx-Sheet1-Unnamed_1
Caption: Supplementary data 3

Genes (49): NDUFA9 MT-ND1 NDUFAF1 NDUFV1 NDUFS1 MICOS13 NDUFA10 NDUFAF3 NDUFA13 NDUFB9 NDUFAF5 MT-ATP6 NDUFAF6 MT-CO1 NDUFA2 COXFA4 NDUFA1 MT-CO2 MRPS34 MRPS14 MT-ND5 NDUFS3 MRPL44 NDUFS8 MRPS22 MT-ND2 NDUFB8 NDUFA8 MRPL12 MIPEP MT-CO3 MT-ND6 NDUFAF2 NDUFS2 NDUFC2 MTFMT NARS2 MRPS28 NAXE MPC1 NDUFA11 MT-ND4 NDUFS7 MTO1 NDUFA12 MRPS16 NDUFV2 MTRFR MT-ND3
Column: mmc3.xlsx-Sheet1-Unnamed_2
Caption: Supplementary data 3

Genes (62): SDHA SLC19A3 RNASEH1 YARS1 PET100 TUFM TRMT5 SLC25A42 NGLY1 RRM2B TACO1 SLC25A10 SLC25A4 TANGO2 PNPT1 UQCC3 TIMM50 PNPO PYGL TMEM126B UQCRB SERAC1 TIMM22 TK2 SCO1 RARS1 TXN2 YARS2 PDSS2 PDHA1 PDP1 PC PHKG2 TSFM UQCRQ SLC25A26 PDSS1 SCO2 WARS2 TWNK PET117 UQCRC2 SFXN4 SURF1 TARS2 SYNJ1 SLC25A3 SOD1 PNPLA8 NFS1 TMEM70 RMND1 PMPCB OGDH RARS2 TRMU PDHX SDHB POLG2 PUS1 POLG TRMT10C
Column: mmc3.xlsx-Sheet1-Unnamed_3
Caption: Supplementary data 3

Paper: PMC9465275
